Paper: PMC7882433
Gene lists read by software from the paper's tables and supplementary files (Rummagene). Names were converted to human gene symbols, whatever the organism studied; row order is not kept.

Column: jmdh-14-321.nxml--Method_Code
Caption: no experience of using an innovative tool designed for PA counselling in clinical settings. **Table 1**  Participant Codes and Characteristics (n=15)FGD1FGD2FGD3FGD4IDI1IDI2IDI3
Genes (6): FGD1 FGD2 FGD3 FGD4 IDI1 IDI2
